Gene lists read by software from the paper's tables and supplementary files (Rummagene). Names were converted to human gene symbols, whatever the organism studied; row order is not kept.

Genes (244): MDM2, CCNE2, HYLS1, PCNA, CSRP2, NASP, RBBP8, HGF, PIF1, FDFT1, SLC20A1, NDC80, THBS1, PIMREG, TUBB4B, PHGDH, SPA17, TTK, CRABP2, KIF4A, AFDN, STC1, MELK, CKS2, CENPK, SYNE2, STMN1, KNSTRN, PSRC1, MCM3, MCM10, ENC1, CHAF1A, TYMS, FEN1, ASPM, WDHD1, NEIL3, INSIG1, MXD3, PTTG1, ORC6, SPC24, OTULINL, PRR11, BUB1B, EZH2, CEP55, PLK1, CDCA3, UBE2T, NES, KIF15, SPAG5, LMO7, SFRP1, CDKN2C, CCNF, CDC6, IFI44, MAD2L1, CENPU, ATAD2, BOC, IDI1, NEK2, CCNB2, H4C3, CHEK1, GTSE1, MYBL1, FAM111B, CKS1B, KIF14, CIP2A, ALDH1A2, ARHGAP11A, PARPBP, GMNN, FANCI, FAM111A, CCP110, MKI67, ANLN, ACSL4, TMEM97, KNL1, PSIP1, LIG1, MASTL, CLDN10, LPIN2, NCAPG, DUSP6, TUBA1A, SGO2, C21orf58, POLD3, CENPA, TIPE1, SMC4, CLSPN, VRK1, SMC2, SACK1D, GAS2L3, CCDC18, NCAPG2, ANXA1, PCLAF, CEP295, CDCA5, HMGB2, BLM, KIF23, ESCO2, KIFC1, GINS2, CEP70, MME, CDKN3, TK1, TOP2A, ARL6IP1, ACTA2, TMPO, SHCBP1, SPC25, CCNB1, CYB5B, UBE2C, VGF, GINS4, DNMT1, KPNA2, PAPSS1, DLGAP5, BRIP1, HMGA1, HMGN5, USP13, SRPX2, CDCA2, CNTRL, PRC1, MNS1, SKA3, E2F8, ECT2, LMNB1, TUBB, ACAT2, AURKB, C12orf75, AURKA, NQO1, HMGN2, PCM1, CENPW, MCM4, BUB1, H2AZ1, CDCA8, HSP90AA1, PGRMC1, CDKN2D, HMGB3, DEPDC1, POLQ, CENPM, KIF11, RFC4, EBP, CEP152, CCNA2, DCBLD2, KIF18A, FBXO5, CKAP2L, SMC1A, RAD51AP1, ZNF367, TUBA1B, APOLD1, SGO1, BTG2, DIAPH3, HSD11B1, JPT2, TRIP13, PLK4, DMKN, CDKN2A, BRCA2, TACC3, ITGA6, MCM6, LMNB2, KIF20B, HELLS, RRM1, HSPH1, CDC20, IFT74, SPDL1, KIF20A, NUF2, DTL, ALDH1A3, FBXO43, CCDC34, HJURP, TUBA1C, CKAP2, FOXM1, CDKN1A, CLEC2B, PBK, ZWILCH, BIRC5, OLFM4, RRM2, HMMR, TNFAIP6, BRCA1, ZWINT, PSMC3IP, KCTD12, NCAPH, CENPF, FANCD2, TPX2, H1-3, ELOVL6, CENPP, MCM5, MT2A, LRRCC1, RBP1, CDK1, CEP78, CENPE, PHF19, KIF2C
Column: elife-69603-fig3-data3.xlsx-Figure_3-Source_Data_3-Figure_3-Source_Data_3
Caption: Stromal sub-population markers.Population markers were generated in Seurat v3 using FindMarkers on specified comparisons. Supports Figure 3E

Genes (189): ENC1, SPON2, GMNN, EPCAM, HSPH1, CTSK, ANTXR1, ALDH1A1, STAMBPL1, RAB31, GLUL, CLMP, CTTNBP2, CKAP2, NDNF, SDC4, THBS1, RBP1, CXCL12, RIN2, ANTXR2, KRT19, STC1, MAF, NEFM, SLC40A1, ACTA2, SELENOP, OAS1, STMN1, CEMIP, TIMP2, TWIST1, NR2F1, MT2A, SLC20A1, NANOS1, TSPAN5, GJA1, ISG15, MGLL, HGF, TACSTD2, S100A10, THBS2, IFIT2, CCND1, MME, BMP2, SOX17, TFF3, LONRF2, HPCAL1, ITGA2, ENG, GGT5, PODXL, MMP14, FOSB, CLSPN, LIMA1, CCDC68, SFRP1, IFIT3, ITGB5, SPATA13, OLFM4, KCTD12, GADD45G, PLAT, SERPINA5, RORB, CERT1, CD9, TNFSF10, CTSL, SEC14L1, PRSS23, H2AZ1, ETV1, TRIB2, CYGB, CTSB, S100A16, HSPA2, CDKN2B, HSD11B1, PDXK, ARL6IP1, TOP2A, LRIG1, TSC22D1, BMERB1, MKI67, CMTM6, SPON1, PGR, DNMT1, FAP, EMP1, TMEM158, DRAM1, UGCG, PDPN, TNFRSF19, SLC12A2, FRMD6, RARRES2, C12orf75, SRPX2, TMTC1, GREB1, GNAI1, MMP3, MMP11, CCDC71L, DDIT3, IGFBP6, PLPP1, MMP7, INHBB, PHLDA1, FDPS, PDGFRA, CLEC2B, SEMA7A, ARHGAP22, RESF1, IGFBP1, PTX3, DUSP6, PDGFRB, GEM, GUCY1A2, MCM6, ABCA9, H4C3, MFAP4, FGFBP1, NASP, IER3, OLFML2B, KRT18, EDNRA, FAM43A, HSP90AA1, SERPINA1, ZFP36L2, RAB27B, APOE, SLC2A3, LTBP2, PALMD, S100A11, CCN2, CDKN2A, GRAMD2B, ALDH1A2, LBH, CDH13, CENPF, RND3, LFNG, ASRGL1, RGS2, NT5E, CCN4, FRMD4A, CLU, NPC2, BOC, NES, GJB2, RPGR, CHI3L1, ITGA6, DCBLD1, IGFBP7, F3, CSTB, SLC7A8, NR4A2, HMGA1, PGRMC1, TNFRSF12A, MSX1, CRABP2, SULF1, SPRY1
Column: elife-69603-fig3-data3.xlsx-Figure_3-Source_Data_3-Unnamed_19
Caption: Stromal sub-population markers.Population markers were generated in Seurat v3 using FindMarkers on specified comparisons. Supports Figure 3E

Genes (56): MXRA8, COL6A3, SCGB1D2, SDC4, PTGIR, ITGB8, HERPUD1, FTL, CCN4, RAB31, LOX, G0S2, CDKN1C, SERPINA5, LONRF2, AKR1B1, IER3, SLC7A11, COL4A1, F3, PLAU, COL7A1, NMB, CRISPLD2, VEGFA, ASRGL1, NUPR1, LTBP1, PDGFRB, DDIT4, STC2, CA12, MMP7, ERO1A, TCIM, TWIST1, MMP14, TGFBI, THBS2, KRT19, PSAT1, PMAIP1, GDF15, PLIN2, FTH1, CHSY1, CENPW, COXFA4L2, STC1, GPNMB, NDRG1, DDIT3, ENO2, PHGDH, TNFAIP6, PDPN
Column: elife-69603-fig3-data3.xlsx-Figure_3-Source_Data_3-Unnamed_38
Caption: Stromal sub-population markers.Population markers were generated in Seurat v3 using FindMarkers on specified comparisons. Supports Figure 3E

Genes (171): NPR3, MAMDC2, CDKN1C, MAN1A1, CD55, COL5A2, VIM, PRKAR2B, APOA1, AMIGO2, GALNT15, COL14A1, COL15A1, CCN1, PDE10A, PROK1, ADAMTS2, IGFBP4, APOL1, KREMEN1, CHRDL1, ADAMTS3, LMOD1, CRYAB, HSPB6, PTPN5, FKBP5, NAV3, CD248, PRL, CRISPLD2, A2M, ALDH1A3, PDE4B, IRS2, PLOD2, ZNF331, COLEC11, TENT5A, ADPRHL1, TNFRSF1B, APCDD1, CENPW, ITGB8, SPTSSA, SAMD11, IL15, ADAMTS1, MAOA, FERMT2, ZBTB16, ID4, CLSTN3, F2RL3, CCDC69, MFSD2A, CA12, NID1, PARM1, LGI2, TNFAIP2, MAP1A, KCNK3, GNG4, STAR, FTL, NSG1, PISD, RDH10, HAND2, COL4A5, PLPP3, ALDH1L2, PAEP, S100A4, RGCC, TGFBI, EREG, PHLDB2, DDIT4, IL1B, MGST1, ALPK2, COL1A2, BRINP2, SIPA1L2, SPARC, P4HA2, ING1, IFI27, OLFML1, WNT5A, TREM1, SPOCK1, LCP1, GLA, CCL8, NUPR1, SLC25A19, FILIP1L, SEMA3B, TMEM132B, ST3GAL5, ADAMTS15, TMEM35A, ELOVL5, PIK3R1, COL24A1, GBP1, TXNIP, CALD1, COL5A1, MAOB, CILP, THSD7A, PTN, GLRX, UCHL1, GAS1, CCL20, CDH11, MAGI3, S100A3, MGP, EDNRB, GADD45B, ADARB1, FMOD, SCARA5, RASGRP2, POLR1F, GALNT13, MLC1, NID2, MLLT11, RSPO3, FBLN5, ATOH8, SLC38A1, SAMD9L, ADAMTS9, WNT4, REN, SULF2, TUBA1A, CHSY1, LAMA4, PRLR, MAP1B, MEDAG, CXCL14, FAM89A, GADD45A, SRGN, EPDR1, HLA-B, TMEM45A, TNFAIP3, NDP, CCL2, VCAN, TIMP3, P4HA3, COL4A6, ARL4D, SCGB1D2, COL3A1, SMOC2, COL1A1, PAPPA, ZEB1
Column: elife-69603-fig3-data3.xlsx-Figure_3-Source_Data_3-Unnamed_56
Caption: Stromal sub-population markers.Population markers were generated in Seurat v3 using FindMarkers on specified comparisons. Supports Figure 3E

Genes (173): CEMIP, GJA1, PRRX1, ENC1, TWIST1, ITGA2, ID3, DCBLD1, DPP4, PLIN2, ALDH2, MMP7, GABRP, CD2AP, HGF, MMP1, IL6, DUSP5, PHLDA1, AGR2, AKR1B1, CEP152, ARHGAP22, IL1A, SYNGR2, CTSL, G0S2, MMP3, FGF7, MAFF, THBS2, SOD2, SCGB1D2, SLCO4A1, TCIM, TBX3, FTH1, F2R, CSRP2, H2BC5, NHSL3, DDIT3, KIF12, CEP295, CCDC146, FRMD4A, AREG, EMP1, PDXK, MME, LOX, STK17A, H2AZ1, STC1, LTBP1, RGS4, LTBP2, IER3, KRT19, PTHLH, DUSP6, MGLL, MAFB, RND3, SERPINB2, TMEM176A, SFRP1, TMEM158, RXFP1, IGFBP1, LRRC32, FTL, SIRPA, ADAMTS4, ACP3, PTGIR, SGPP2, ATF3, GRAMD2B, TNFRSF12A, CDKN2B, ATP13A3, NMB, TUBB4B, EGR3, SLC39A8, LAMB3, CDH1, SGO2, ADAMTS5, S100A2, CXCL8, DIO2, ZBED1, RIN2, RSPO3, HMGA1, PCSK1, HES4, GPNMB, PDGFRB, IL24, MAF, KRT34, EGFL6, FAM124A, MBP, CSTB, NDRG1, NDNF, LIF, TNFAIP6, IL23A, IFIH1, GUCY1A2, PMAIP1, GNAI1, MT2A, SLC39A14, GREM2, SDC4, MMP11, DRAM1, PCDH9, TACSTD2, ICAM1, IL1RN, BIRC3, CA12, CARD16, MYLK, RRM1, IGFBP3, CRABP2, COXFA4L3, ALCAM, TFPI2, GGT5, PLCB4, IL7R, DUSP2, RGS5, GEM, HTR2B, PLAT, FCHO2, SLC2A3, CTSK, CSF3, LAMC2, MT1X, AJAP1, INHBA, LRIG1, CCDC71L, POLD3, ERO1A, LONRF2, BHLHE41, LRRC15, CLEC2B, TES, CHI3L1, CD9, H2BC8, MMP14, PWWP3B, SLC2A1, COL7A1, FOSB, EZH2, GMNN, ADM
Column: elife-69603-fig3-data3.xlsx-Figure_3-Source_Data_3-Unnamed_74
Caption: Stromal sub-population markers.Population markers were generated in Seurat v3 using FindMarkers on specified comparisons. Supports Figure 3E

Genes (422): SCGB1D4, ZBED2, ACSL5, AFDN, CEACAM6, SLC4A7, CDH16, MECOM, INHBA, SHTN1, PRSS8, EYA2, HMGA2, AGR2, HOXB2, SLC38A1, BACE2, RXFP1, KRT6A, SEL1L3, LAMA3, PADI1, HOXB7, PODXL, CFB, HLA-DMB, ST14, DUSP5, ABLIM1, CXCL2, ALCAM, AJUBA, SCGB2A1, TSTD1, CLDN7, CKB, TSPAN12, ELP3, PTGS2, H4C3, RPGR, ATF3, IFT54, HMGCR, FNIP2, TSPAN1, SORBS2, KLF5, AQP3, PIGR, HLA-DRB1, UPK1B, SEMA3B, KLK11, IER3, DSP, S100A2, CYB5B, ZNF185, STOX2, CXCL3, NET1, SLC34A2, TAOK1, CLDN4, JUP, RCAN1, RASSF7, S100P, CNDP2, LIMCH1, TC2N, AKR1C3, PAX8, FAM107A, SRD5A3, ZNF608, CX3CL1, VAMP8, LPIN2, RNF183, CXCL5, LRBA, TRIM2, HGD, TSC22D3, RNASE1, RSPH1, ZFP36L2, CP, DRC9, RASD1, IL32, TNF, GPRC5C, TUBB4B, KIF12, SOD2, YOD1, ENPP3, FOLR1, NCEH1, PID1, KRT7, CEP78, TNFSF10, TFPI2, SLC25A38, KLK10, C6orf132, SLC6A20, LAPTM4B, RAB11FIP4, CRISP3, TPD52L1, F11R, PHF8, CCN3, FRMD4B, AREG, EPS8L1, HES1, CLGN, PLLP, CCDC146, NRCAM, MMP10, SMIM22, PCDH7, SLC5A3, PLAAT3, ZBTB10, CMTM6, LAMC2, CCND1, CCL20, RBM47, CCDC6, RHOF, BAG1, MFHAS1, MT1F, ST6GAL1, SERPINA1, ANXA4, MT1G, SLPI, CDKN1A, ACADSB, PDZK1IP1, DUSP4, IL20RA, STC2, MSX1, CERT1, PAX2, VNN1, SINHCAF, GPX3, FCHO2, ISG20, ID1, PTGS1, PPA1, ELF3, FOXJ1, TMPO, ARRDC3, FAM110C, CFTR, ADGRF1, COL25A1, KRT19, PHLDA3, SERPINA5, CD55, DLGAP1, IDO1, ZBED1, ATP1A1, CXADR, RESF1, TMEM45B, MBP, CFAP298, TMPRSS4, ITIH5, RAP2B, CDH1, KRT8, SLC2A1, FTH1, GPRC5A, PFKP, PORCN, CYP3A5, SLC26A2, EPS8L2, PCCA, EPCAM, MSLN, LLGL2, SYNGR2, TKT, SHROOM3, B4GALT5, ST6GALNAC1, GABRP, ANK3, RAI2, NAV2, PLA2G4A, SH3YL1, HMGA1, GPT2, GALNT3, EFHD2, PSAT1, GBP2, SCEL, CD9, BTG2, MT1X, SOX17, RPS6KA5, C6orf141, SLC44A4, CADM1, RASSF6, LRATD1, PTPN3, EFNA1, RNF144B, BBC3, UGT2B7, TCIM, IL1A, MDFI, MET, LIMA1, ANXA3, SESTD1, THSD4, DCDC2, PATJ, C12orf75, ITGA6, KRT5, CMYA5, SCD, FNBP1, SLC3A1, GDA, MUC1, TMC6, CAPS, DAPK1, TACC2, AGR3, CTSS, KCNK1, MYO5B, KYNU, LGR5, MYH14, APOL4, C4BPA, HLA-DRA, TMEM101, PDK4, SPINT2, TES, DNAH11, DSC2, AP1M2, COXFA4L3, DRC10, AKAP19, PRSS22, LCN2, NIBAN2, LRIG1, SDCBP2, SORL1, DSG2, ALDH2, STX18, PRAME, HOXB6, TTC9, ATP1B1, LAMB3, CLDN10, BCL7A, MAL2, BIRC3, SLC45A4, MUC5B, C19orf33, WWC1, MUC4, FUCA1, SYNE2, DDX52, TRIB2, ENO2, TMTC1, MYO5C, PMEPA1, SLC6A6, MALT1, SLC28A3, UGCG, DNAH5, MAP2K6, PGGHG, LMO7, SFN, WFDC2, RHOV, DUOX1, LTB, ARHGAP29, NDRG2, USP53, CEACAM5, ERO1A, FOSB, HOXB4, CDS1, DEFB1, ANXA11, FGF18, MPZL2, APOL2, UACA, GATA2, PPP1R9A, ITGA2, KIF13B, PLCB4, SERINC5, SAA2, EGLN3, PLK2, S100A14, HSPH1, RAB11FIP1, UCP2, CALB1, NR4A2, IL1RN, LGR4, PRKX, OCIAD2, DUSP10, MFAP5, EDN1, PALM3, B4GALNT3, CLIC5, ASRGL1, ERRFI1, TM4SF1, NEDD9, HSD11B2, RHEX, IVNS1ABP, IL6, ACSL4, CLDN1, ITPR3, KRT17, TMC5, ARL4C, GDF15, S100A10, NRARP, S100A11, MT1E, TFCP2L1, PDXK, EZR, SLFN5, CD24, FHAD1, SLC4A11, RIMKLB, SCGB1D2, COBL, PDGFA, RBBP8, NHSL3, HS6ST1, RARRES2, MAFF, CCL28, SH2D4A, CTSE, SLC6A14, SLC6A12, MACC1, SYTL3, GJB2, EHF, TSC22D1, FGF9, IGFBP5, SERPINB1, LTF, JPT2, MUC16, RNASET2, MMP7, ODF2L, BCAT1, NBEAL2, SGPP2, GCNT2, SLC39A14, CEP70, LIF
Column: elife-69603-fig3-data3.xlsx-Figure_3-Source_Data_3-Unnamed_92
Caption: Stromal sub-population markers.Population markers were generated in Seurat v3 using FindMarkers on specified comparisons. Supports Figure 3E

Genes (278): SPARCL1, ZMYM5, MAMDC2, SOX4, PBX1, MEDAG, PRKAR2B, KIF26B, MAF, PRSS23, PPP1R7, MGST1, SYT7, ANTXR2, PLPP3, CA9, RAB31, LARS1, NPC2, RBP1, KIF3A, SORCS1, HDGFL3, EIF2S2, PSMD10, CACNA2D1, CBLB, FGF7, MMP14, OCIAD1, SLC2A1, SUB1, TBX3, TCF7L2, WSB1, ARL4D, PRLR, MMP7, PNISR, FOS, GOLGA4, PON2, TPM1, TUBA4A, PSMD11, PTPN5, MAOB, CPE, YWHAQ, PLAU, ZFP36, CDH11, CD99, PICALM, CAPRIN1, ZEB1, TGM2, MYL12B, CFL1, ITPR1, PTGES, NQO1, HLA-DRB1, TNFRSF12A, EPRS1, PBRM1, TPST1, RGS4, SIPA1L2, CCT6A, NSD1, ITGB8, CDK2AP1, VCL, EMILIN1, DCBLD2, IER2, MARS1, COL5A3, TSPAN14, NRCAM, GAPDH, NSG1, TMEM50A, ADAMTS2, SARS1, CDC25B, PKD2, SLC7A8, XAF1, TNFAIP6, S1PR3, ATF6, HYAL2, SELENOP, RBMS1, RORB, CHST3, HIF1A, YARS1, SPTSSA, TNPO1, TSPAN5, TMEM87A, HTRA1, SLC2A10, PRXL2A, KRCC1, HSPB6, AKAP13, COL4A5, CILP, GLUL, TMBIM4, MCL1, WNK1, SESN2, DDX5, FOSB, PPP2CB, DUSP6, TIMP3, PLPPR4, AKAP12, EXOC5, DCBLD1, S100A16, CAP1, CTSO, LAMB1, DDHD1, IL1B, CDKN2B, C1R, MDK, CSF3, RTN4, TMEM176B, SERPINB6, MTPN, MTR, MFSD1, NDN, RBM3, ST3GAL5, SLFN5, HAND2, FEZ2, S100A11, BOC, ATF3, JUN, FN1, CENPW, EREG, SLC3A2, PPIC, SLC26A2, HERPUD1, HDAC2, CCL20, FBXO32, PDGFRB, PSMA7, GPNMB, LRRC8A, SLC4A7, TIA1, SCCPDH, TPP2, HILPDA, SERF2, FBLN2, GBP1, MAGI3, KIF2A, GARS1, TAFA5, RAB14, TCIM, LMAN1, LUM, CDKN1C, ITGA1, SDC3, EDNRB, ABI2, ERCC6L2, GALNT1, MLLT11, ME1, DDIT4, EGLN3, KIF21A, USP53, CTSC, PPP1R15A, PRL, HSP90AA1, SMIM30, RCBTB1, AK3, LHFPL6, TCEAL4, THSD7A, RHOA, KIF5B, POLR1F, SLC7A11, PHGDH, MATN2, RBM17, TBCB, COL24A1, ITGB5, RNF19A, CARS1, NID2, MYL12A, SST, LMO4, TMX3, CHST2, COPS6, CLTB, CERS6, PSMA4, NDP, NFE2L1, PPM1H, MEIS1, PKIG, GSN, TARS1, CP, FKBP5, MXRA8, FAM89A, TMX4, MTHFD2, EID1, C3, IBTK, CORO2A, DNER, SPON2, AHCY, PAG1, REXO2, CA12, ZMYND8, COL14A1, IRF1, CES1, RNF7, TUBA1A, TGFBI, PIK3R1, CALM2, ASRGL1, GHITM, GCLM, SELENOF, ADGRL2, PLAT, TUSC3, PPT1, XPOT, ENO2, ERGIC2, DCPH1, CRISPLD2, EPB41L1, GNB1, IFI6, TSC22D3, VPS29, MRFAP1
Column: elife-69603-fig5-data1.xlsx-Figure_5-Source_Data_1-Figure_5-Source_Data_1_-_Differentially_Expressed_Genes_for_Day_4_populations_treated_with_and_without_dasatinib
Caption: Brosens, 2014, suggesting that MET accounts for the emergence of this population upon decidualization (**Figure 5—source data 1**)  Differentially expressed genes for day 4 populations treated with and without dasatinib.Specified pairwise comparisons were generated in Seurat v3 using FindMarkers. Supports Figure 5C

Genes (23): S1PR3, EDNRB, PRL, KIF26B, PRKAR2B, PRR16, COL1A2, RAB31, FN1, THSD7A, LUM, PAM, MMP7, SPTSSA, SEC11A, GPNMB, PRLR, PRXL2A, CMTM3, MXRA8, MMP14, MFAP4, BOC
Column: elife-69603-fig5-data1.xlsx-Figure_5-Source_Data_1-Unnamed_9

Genes (260): WBP11, VKORC1, FBN1, SUZ12, MYL9, KLHDC10, SPATS2L, CHRDL1, STOM, SNAI2, MZT2B, PKDCC, CHST2, FTH1, PARM1, MMP7, CPXM1, NME4, TUBA1A, PAEP, CD248, RALB, TSHZ2, MICU2, FERMT2, TLN1, NAPG, ERLEC1, DBI, RBBP6, SIN3B, BTBD3, PRPF38B, MORF4L2, APOD, VGF, WARS1, HPCAL1, ITSN1, PCYOX1, TUBB, SMG7, NUCB2, COL5A1, BASP1, ADD3, TMSB4X, TIMP2, LRRC41, YIF1B, CDKN1C, SLC36A4, C1R, MAGI3, COPA, ZNF143, AGFG1, WASF2, ACO2, COL6A3, MAGED2, APMAP, FHL1, P4HA2, ABL1, LAMA2, REN, TWIST2, TBC1D2B, EMILIN1, STC1, MTLN, TM2D1, SEC61B, CHSY1, FKBP10, GBP1, APTX, PRRC2B, CD59, RAMP1, ORMDL1, KLF9, WT1, SGK1, TCEAL3, COL15A1, CTSA, MAGED1, JMJD8, OSR2, TCEAL4, IMPACT, POLR2F, TMEM43, COL5A2, NAGK, MARCKS, SERPINH1, MAP1B, CYB5B, SLC7A2, HAND2, COL3A1, TP53I3, LAMA4, KCNAB3, AAMP, SH3BP5, FEM1B, USF2, EDEM3, SCPEP1, P3H1, ACTB, CCL8, ISG20, RASGRP2, PDLIM1, TENT5A, TMEM45A, SPARCL1, ZMYM5, STUB1, NFE2L1, IL15, MAP7D3, ZNHIT6, C1QTNF1, PDIA5, KIAA1191, CALD1, CREBRF, ADRA2C, NID1, SGCB, PCCA, PRSS23, MEDAG, PDLIM2, C1S, SUGT1, PPP3R1, MDN1, SARAF, EP400, ATP6V1H, HLA-F, SCARB2, PPP1R15B, RNF40, COG6, COL4A5, RHOQ, PCOLCE, FBLN5, COL14A1, DAZAP2, ELOVL5, REV3L, CD81, SQLE, MAPK6, BAG1, GADD45A, STT3A, CNPY2, SULF2, IFI27L2, APCDD1, FOXO1, SH3PXD2A, INAFM1, GAS1, ZEB1, PLPP3, FAM114A1, ADARB1, TGFBI, EXTL2, LCP1, EVL, IFI6, SPARC, FSTL1, ID4, DDX54, USP4, SIPA1L2, LDLR, MRC2, CARS2, NID2, C11orf96, ETAA1, P3H3, MBD4, SCARA5, ING1, KDM5B, OLFML3, PHF11, NPR1, PTN, GANAB, TFPI, SLC2A10, EXT2, RPL7L1, SEMA3B, TRIOBP, HSPB6, MFAP4, ARFGAP1, PSMF1, CXCL14, RORB, TM7SF3, LMNA, IER5, TXNDC15, COX7A1, COLEC11, EMILIN2, TCEAL8, GALNT13, VCAN, NALF1, SUGP2, COL1A1, FILIP1L, NHSL3, KCNK3, TMEM263, THY1, ZNF638, SDF4, PARVA, CDH11, SNX1, MGP, DEFB1, PLBD2, POLR1F, SLC6A6, SYNPO2, RIMKLB, SIL1, ENTPD3, FAM110C, PNRC1, CST3, IGFBP2, UQCRH, FUBP1, LHFPL6, FADS2, IGFBP4, SPOCK1, FADS1
Column: elife-69603-fig5-data1.xlsx-Figure_5-Source_Data_1-Unnamed_27

Genes (62): EZR, MMP7, CD55, LIMS1, CFTR, PSAT1, MYL12A, HSPB8, PAEP, NPTX2, FOS, MT-CO2, JUN, MAFK, IL20RA, FOSB, ACSL5, ROCK2, WFDC2, TNFSF10, GPRC5A, SLC4A7, ANKRD37, FKBP5, S100P, TNFAIP3, MGST1, IER2, NUCLEOLIN, MSLN, PDGFA, ENTPD3, EFHD2, RNASET2, BTG2, SLC7A2, EGR1, F3, SLC39A14, DDIT4, MTHFD2, BAG1, SEMA3B, ADAMTS1, GABRP, HILPDA, PCCA, CA12, CSTB, DDX5, PHGDH, RIMKLB, SLC26A2, CXCL2, ZFP36, SFN, ATF3, TCIM, PPP1R15A, NDRG1, CRISP3, GADD45B
Column: elife-69603-fig5-data1.xlsx-Figure_5-Source_Data_1-Unnamed_36

Genes (9): PAEP, CA12, LAMC2, RIMKLB, MMP7, SLC45A4, RNASET2, ANXA2, SLPI
Column: elife-69603-fig5-data1.xlsx-Figure_5-Source_Data_1-Unnamed_45

Paper: PMC8523170 (part 2 of 2)
